Paper: PMC11044707
Gene lists read by software from the paper's tables and supplementary files (Rummagene). Names were converted to human gene symbols, whatever the organism studied; row order is not kept.

Column: vdae046_suppl_supplementary_figure_s1_tables_s1-s2.docx-0-Symbol
Genes (66): ACADSB, ACVR1, ADAMTS9, AGO2, AIP, ANKRD17, ASRGL1, ATL1, ATP6V1H, BCAT1, BICD1, BLOC1S2, CCN2, CCND3, CD99, CNOT8, DENND10, DENND2A, DICER1, DUS3L, ECHS1, EGFR, EIF1B, ELOC, ERLEC1, FOXG1, GOLT1B, H3C11, IDI1, IFT25, INPPL1, KIFBP, LGI1, LMNB2, LYPLAL1, MAP2K4, MDFIC, MDH1, MRPL22, NEK4, NES, NHERF1, NOTCH1, OBSL1, PHYH, PLCB1, PTTG1IP, QTMAN, RAP2A, RNF170, RRAGA, RRAS2, S100A1, SEL1L3, SEPTIN9, SFT2D1, SIK2, SOX9, SSBP3, SSX2IP, STAM, STYXL1, TNRC6B, TRIB2, ZFYVE26, ZNF43

Column: vdae046_suppl_supplementary_figure_s1_tables_s1-s2.docx-1-Symbol
Genes (28): ACVR1, ALDH1A1, BCR, BRD4, CCN2, CDK12, CDK6, COL12A1, COL4A2, CSNK1E, DDR1, EGFR, ERBB4, GUCY1B1, HDAC6, IDH1, MAP2K4, NOTCH1, NOTCH3, PLEC, PPP3CB, PRMT1, SIK2, SLC6A1, STK36, TLR4, TUBA4A, USP14
